Paper: PMC10988846
Gene lists read by software from the paper's tables and supplementary files (Rummagene). Names were converted to human gene symbols, whatever the organism studied; row order is not kept.

Column: 13073_2024_1323_MOESM4_ESM.xlsx-Methyl_Expr_AA_T_vs_NT-Additional_File_2_Correlation_between_methylation_and_expression
Genes (123): TMPRSS3, TMTC4, CACNB1, SRL, SDR16C5, DLX1, SPTB, AMACR, BAIAP2L2, WNT10A, ID1, CSF3, C2orf72, ITGB4, KRT7, SYT4, TRIM31, GMDS, SLC10A5, TRIM63, SCGB1A1, MCCC2, GLYATL1, SDK1, CLEC3A, NSG1, PDLIM5, ATOH1, ERMN, BMP3, MET, FABP5, INAVA, SDC1, MIPEP, REPS2, S100A16, DNAH5, MSLN, CA12, SYT8, SLCO4C1, DSG3, TTC36, LMX1B, OTX1, BPIFB1, PTPRN, CRABP2, FCGBP, GOLM1, GATA3, EDN2, MS4A8, CPA6, NOL4, ASS1, ONECUT2, RAB19, OBSCN, SPON2, NTRK2, TDRD1, FEV, SLIT1, BEND4, KRT16, KRT13, CLIC5, AFAP1L2, APOE, VTCN1, CPNE7, SIM2, PODXL2, TMEM40, ITLN1, ADARB2, MOV10L1, AMN, MYH3, EPHA10, PIP5K1B, HJURP, GJB1, B3GNT3, CAPN8, AK5, MECOM, CCDC83, CAMKK2, MUC4, KCNJ15, CYP24A1, ROBO1, CGREF1, EPHA2, NTM, SP5, FAM110C, SLC46A2, TMEM213, KLB, AQP3, VGLL1, SMPDL3B, FOSL1, HRC, SERPINB1, ERN2, ATP2A1, ARHGAP28, ELAVL2, HSD17B13, BATF, ITGB6, DUSP5, ZIC2, PROC, GJB4, NEB, CYP4B1, EPHA6

Column: 13073_2024_1323_MOESM4_ESM.xlsx-Methyl_Expr_EA_T_vs_NT-Correlation_in_EA_men
Genes (1423): AKAP19, E2F5, GALNT3, GALNTL6, COL6A1, TMEM238, TMC5, KRT17, SLC9A2, MS4A8, QSOX2, GSTP1, TRPC4, GDPD1, PAQR5, IL1RN, RGS9, XPNPEP2, ABI3BP, NYNRIN, HMGCLL1, SLCO3A1, NT5E, RIMS3, CFL2, TVP23A, STXBP5L, IVL, CHP2, ITIH3, PAQR6, PHOSPHO2, PLCL2, HSPA4L, DOP1B, PRKCB, PAPPA2, B4GALNT4, CDH2, NEURL1B, MFAP4, BDH2, ALDH3B2, CCDC136, HMGCS2, JAM3, LPIN1, ITGB1BP2, RIN3, BIK, SRARP, GNB3, TRIM29, SERPINI2, SLC2A4, POPDC2, FOXC2, B3GNT9, ANXA6, SYNC, COL6A2, EGFLAM, MGARP, CLMB, CLIC6, MCAM, PLS3, KLF2, KCNS2, COL5A3, PODXL2, C1QTNF1, GPR161, SOSTDC1, CDH23, TMEM71, UGT1A8, EDRF1, ZNF804B, OCA2, NALF2, GJB3, BAG3, TOX3, NSG1, RALGAPA2, RASGRF2, MARCKSL1, GNAL, TBC1D1, ARAP3, CAPN8, ASIC4, CRB3, DKK3, S100A2, ADORA2B, CLIP2, PLCXD3, CHD5, CXCL6, UPK3B, ADM2, TRO, TP63, PPARG, SAMD11, REEP2, TRIM9, GJB1, ARID5A, TNS4, DLG4, SIM2, TRPM4, SRPRB, ADAMTS8, SBK1, ITPRIPL1, DMPK, NMUR1, PLA2G7, TPM2, PRICKLE2, PDGFD, ANKRD45, FGF2, PLAC9, MYO3A, RSPO3, ZIC5, RHPN1, RASL12, THBS1, REEP6, MAMLD1, ELF4, ARSJ, PCDHB13, SYNGR2, TMEM40, TG, OSR2, C1QTNF7, EPCAM, PLEKHG4B, HJURP, MPP2, PCSK2, ALX4, FAM222A, SCGB1A1, GPM6B, RAD51, LASP1NB, CORO2B, AQP5, SEMA3D, FOXQ1, PPARGC1A, PRR19, HSD17B4, AMACR, RCOR2, IL1B, EFNB1, GPR85, KRT15, ZNF208, PDIA3, IFI16, FAM162B, CCNA2, KCNK10, RAP1GAP, ITPKA, REPS2, CIMAP1C, MAPK8IP2, VTCN1, NR2E1, TACR2, KIRREL1, DCC, ST14, TMTC4, TMEM139, CDCA3, MXRA7, NAV2, ITGB3, MLLT11, ACVRL1, KCNJ8, PCP4L1, DLGAP2, PTGER2, DDR2, PPP1R3C, SLC6A11, ISL2, TUBB4A, ASPHD1, UCHL1, PRELID2, NLGN3, COL4A2, MSRB3, SCARA5, AFAP1L2, ZNF488, SLC12A8, SCN2B, CAPG, SCNN1B, ATRNL1, TRPM8, DNAH5, OLFML1, FGFR2, PALLD, SEC16A, ZEB2, SAMD4A, DNAJC18, FOXD1, TBX4, SIX2, ADAM33, TDRD1, PLP2, ASS1, PNMA1, GABRB3, PPM1H, UBE2QL1, KLHL5, ESRP2, INAVA, GAS1, PRRX2, SMIM10, PLEKHH2, MEIS1, ADRB3, MON1B, ST8SIA1, GJA1, ALOX15, GLIS1, RNF112, RNFT2, SPTBN2, FAT2, ROR2, SH3PXD2A, VSNL1, FOSL2, DLC1, RAPGEFL1, F2RL1, COL16A1, FHL1, DES, TMLHE, MT1A, HSPG2, BMAL2, PROM1, RAB34, GATA3, LRIG1, ARHGAP10, PCDHA1, SPARCL1, B3GAT1, JPH4, KANK2, BDH1, UNC5C, BMP2, RND2, MASP1, BMP3, DMD, CYP4F3, B3GNT6, SCN5A, LRATD2, HCN2, PRSS50, HS3ST4, BMERB1, COLGALT2, ZIC2, LRP1B, CDC42EP3, SLC6A1, EEF1A2, CBX8, PLIN1, EN2, GRIK2, SH3BGR, DMBT1, SGCB, PTPRN2, SYT2, CPNE4, PRDM5, GSDME, EDNRA, ZNF331, ARMH4, RELL2, KCNB1, LMX1B, DAAM2, LMOD1, AFF2, AGR2, C8orf88, FOXO6, LIPH, SLC47A1, GFPT2, SSTR1, RHCG, MYOC, FEZ1, INPP1, HVCN1, MB21D2, MAGI2, KLHL30, MAFF, PIANP, SLC16A5, NCALD, NAALADL1, KCNH2, LGALS1, SMTN, SLC2A9, PSD2, OLFML2A, TAF7L, ARHGAP20, ESPNL, GRIK5, LEFTY2, CYP2J2, SIK1, EPHB1, EMB, ARHGEF25, COL4A1, EDEM3, NRG2, SH3BP1, IQANK1, ARHGEF40, SLC19A1, ADAMTS1, CAMKK2, F10, CYS1, DNAJB4, SLC45A2, B4GALNT1, TRPC1, ZNF483, DTNA, TRIM17, SPMIP6, CCDC60, TAGLN, KCNJ3, SVIL, PGR, MRAP2, NOX4, NTN1, RHBDL3, DNAH8, CDH20, PLP1, CPXM1, PLCE1, SCARA3, GJB5, MYLK, MAMDC2, PHYHIP, S1PR5, FZD7, RRAD, MN1, GRK5, BTG3, PPP1R9A, CAV2, FAT3, NRG1, ST6GALNAC1, SMARCD3, ISYNA1, RADIL, ADAMTSL4, CPED1, CDKN1C, MAP7D3, OBSCN, RAB19, SLC14A1, ARHGAP23, SBSPON, SEMA3A, PRKG1, SERPINB1, TSPAN11, PHLDB1, LSAMP, KIF6, ARL10, GLB1L3, B3GNT8, FZD8, C4B, SNCG, PLAU, RASGRP2, VEGFA, MEIS2, CDHR1, FILIP1, PDLIM4, TPD52, NWD1, NHSL2, FOXP2, GLDC, MZB1, AKAP12, MMEL1, FOLR1, APCDD1, KIFC3, IGFBP4, ANO1, SAXO5, KCNQ4, ARHGEF38, CLDN11, EGFL6, SMIM22, NKAPL, XKR4, FBXO2, CLEC3A, PLAAT5, NOL4, SEMA3B, HS3ST1, PROB1, PRSS35, ADRA2B, PNCK, TMEM45B, KLK4, KLB, SLC52A1, SMOC1, MAOB, HSPB8, GRID1, SPDEF, EPHX3, C12orf75, ACRV1, NRTN, CDK5R1, TMEM200B, MUC2, CENPM, CLDN8, ID3, PYGM, TPM1, WNT3A, C1orf54, CANX, SERPINF1, BEND4, PTX3, PMP22, HIC1, DACT1, TGFB1I1, ASB2, CNN1, NALF1, GPR160, MICAL2, TMOD1, LRRN3, POMC, CELF5, NFATC2, KSR1, MYOF, EHBP1L1, RNF157, CAPN12, BHMT2, LTBP1, SPEG, RBPMS, HTR2A, S100B, LRRC17, GPRC5B, P2RX1, TAAR1, PDZRN4, FOXF1, COXFA4L3, CADM1, CREB5, PLEKHA2, EFNB3, PEAK1, TTBK1, FST, HRH2, CECR2, RBM38, CES1, GNAO1, CRISPLD2, ADAMTS14, ANXA2, ATP6V0D2, THBS4, CAVIN3, CEND1, HSPB2, NLRP1, AQP3, GFAP, CCDC181, GGCT, SGCE, PTP4A3, OLFM4, ID4, KCTD17, KCNJ15, SAMD14, ATP6V0A4, EPHX4, MMP26, C4A, SELENOM, STAC2, CHST2, CANT1, WNT2B, TPRN, MAP1B, CDKN1A, PGAP4, HRH1, TNS1, TNFAIP3, MCOLN2, MKI67, KCNG3, PPP1R18, IFFO1, PIK3C2G, IRAK3, NOTCH1, RNF122, CLVS2, SYNE1, HSD17B13, SCD5, C12orf60, GLI2, FGF10, EVC2, TGM3, PTPRZ1, MSN, PPM1L, EMILIN1, HOXC4, WIPF3, MCC, SLC10A5, RCAN2, EDN2, SRRM3, TIMP3, MPZL2, HNF1A, ZNF185, GIPC2, SOWAHB, PIK3R6, OAS2, ADCYAP1, RRM2, MPZ, ATP2B4, LETM2, COL27A1, RRAS, SPMIP8, TUBB6, PAOX, ZNF423, CYP24A1, HDC, CCDC83, FXYD1, NES, RHOB, P4HB, RASGRF1, WFDC1, ZP3, CBX2, FOXC1, FRRS1L, KIF14, GPM6A, SYNPO, CYP27B1, ATP1B2, PDE1C, SPNS3, A4GALT, EXOC3L4, TUBB2B, CD40, CTNND2, ROBO1, SLC35D4, SND1, FAM110C, PPM1N, BNC2, CHODL, JPH2, NTN4, KLHL13, SRGN, FLNC, GLIS2, SLC35F4, APOBEC3C, CX3CL1, DZIP1, VAMP5, KCNMA1, PHF19, PLAUR, TENT5B, PADI1, ANO6, LCNL1, NRP2, ZSCAN2, CREB3L1, EMP3, ATP11A, EPHA2, PLEKHB1, NDRG4, TIMP2, MUC19, ECRG4, RBFOX3, HAS3, CEBPB, LRCH2, NR4A3, DBNDD1, PAQR8, PM20D1, GDF15, GADD45A, STOX2, DST, FGF7, WNT10A, SCIN, SACK1B, CNR1, PTK6, KIFC1, BHLHE40, NEURL3, NIPAL4, TMEM178B, ACACA, DPYSL3, MCF2, TMEM47, EVA1C, ZNF737, FFAR2, TFCP2L1, GALNT7, FES, TRIP10, MELK, RBMS1, ZNF485, RFX8, DENND2A, AKAP6, MANEAL, SCRG1, NFASC, RGS17, ADCYAP1R1, GALNT9, SYT8, MIPEP, STOM, TMEM178A, GBP2, ROBO3, PACSIN1, CRTAC1, FBP1, SLC12A4, CIBAR1, VSTM2L, PRSS12, GPX7, PDLIM7, ECHS1, LGR6, SPATA18, KANK4, ALDH3A1, MYL9, KRT18, TRPC6, SLC8A1, CLDN16, HHIPL2, ID1, COX7A1, KIF5A, COL14A1, FAP, AQP1, STING1, INMT, SPOCK1, EFS, SCUBE3, MYOCD, SLC8A2, CGREF1, MYOZ3, S100P, DCHS2, PER1, KCNAB1, UPK2, SH3PXD2B, RCAN1, SV2C, FLNA, GATM, NYAP1, ACTG2, C9orf152, FMO2, NR4A2, HIF3A, CAMK2A, RAB3B, ITIH5, RGS22, ENTR1, TCEAL5, PLEKHO1, FAM111A, KIT, FUT2, PLA2G2A, TPRG1, ABCG1, ARHGEF17, GLI3, LINGO1, APOLD1, JDP2, DMKN, SLC17A8, PER2, RGN, NCAM1, ACKR3, FXYD2, METAP1D, ESRRG, RFX2, PDE1B, PRR7, C4BPA, NTF3, TBC1D30, NIPSNAP1, CACHD1, UNC13C, EPAS1, MECOM, ALS2CL, ADCY3, LY75, GRIP2, ZBTB47, CAND2, BMP1, GPR173, CATSPERT, ABCA3, FGFR1, FRMD6, ALKAL1, PHYHIPL, RGS10, QPRT, VWA5A, MAP3K8, SEMA6D, KITLG, KIAA1210, ATP8A2, S100A16, SRRM4, SEL1L, ERBB3, UPB1, WNT6, NECAB1, SLIT1, CSDC2, ADRA1D, SDK1, MS4A2, DSCAML1, CIDEC, FBXL22, SPC24, RBFOX1, EPHA10, ACSF2, RBMS3, MSLN, FGFRL1, FAM107A, TMSB15A, WFDC2, DOK4, BHMT, PCYT1B, DENND2B, GLIS3, PITPNM2, ZNF90, LMNA, ZNF536, ELAVL2, RCC1, MTMR7, GIPR, AHR, PITX1, SGCG, SLC17A5, SPINK8, FBXO17, MTMR11, MARVELD1, SNAI2, PLIN4, TRIM36, SSPN, GABRE, TAMALIN, GRIA2, CA12, GNPNAT1, NACAD, DRD2, SORCS1, IGSF1, SALL3, VWC2, PYCR1, EFEMP1, SYN1, EVX1, IGFBP6, DUOX1, SLC16A3, SPRN, ATP1A2, TMEM132A, MLC1, TRPV3, SYNM, PIGW, PDPN, TNFRSF12A, SGCA, INSC, LRP4, TLE2, PPP1R1A, ADCY5, EVX2, RTN4RL2, CDC25A, LRFN1, ARK2C, GPR37, MTUS2, PCDHGA1, GJC1, OSR1, PKIG, LTBP4, CDIN1, FHL2, GLOD5, FGFBP1, IGDCC4, PRIMA1, BEGAIN, NID2, SERPINE1, MAP3K14, STEAP1B, FSTL3, MET, KATNAL1, CSF3, C3orf70, PODN, THBD, PLCH2, APLN, SPON2, EGLN3, CHN1, TP73, SLC18A2, MICALL1, FER1L5, PLLP, ADAMTSL3, DPT, MYH11, SACK1C, NRCAM, C22orf15, RUSC2, LFNG, CFTR, AOX1, GATA5, CCDC178, NCKAP5, BDNF, CCDC3, SLC38A5, HOXD10, NEGR1, ELOVL7, IQSEC3, BCL11A, H2AJ, DUOXA2, ONECUT2, MYBPC1, ACACB, SPC25, FAXDC2, SEC14L5, CYP27C1, NOG, LIMS2, LRFN5, FAM47E, UBXN10, S1PR1, INKA1, TSPAN1, NUP210, GABRA3, ZNF804A, TSPAN2, C1QL3, RGCC, SALL1, NTNG2, CYP4B1, ME1, GALNT12, CCDC8, SORCS3, MUC4, LRRC34, RASIP1, MGAT3, A1BG, WFIKKN2, DSG3, TMEM144, KCNIP3, PIP5KL1, CLU, GPR156, ABHD2, SEC14L6, CNTN1, SCARB1, ACOT11, HEPH, IRAG2, DPYSL2, RSPH9, PACC1, PTH1R, CAVIN1, TAFA1, NHS, ZSCAN16, HBEGF, SLC5A5, PLEKHG5, ZNF695, CBS, CLXN, ANGPT1, SPOCK3, GPX3, ITGB4, HPN, GOLM1, CABP4, SMPDL3B, DACT3, SORBS1, PRDX4, KCNH8, PYCR3, COL21A1, WNT16, UGT3A1, LDB3, GSTM2, TINAGL1, RAP1GAP2, PCSK6, SLC37A1, CSRNP1, LURAP1, RBPMS2, SLIT3, EMCN, SLC13A3, SLC2A3, PLCD4, NKD2, PROC, LONRF3, COL7A1, KCNT2, CRB1, IGF2, INSM1, TSPYL2, GFUS, GLT1D1, SKIDA1, CSPG4, SHF, GDPD3, FERMT2, S1PR3, CHMP4C, TPST1, FGF18, BUB1B, GSN, MAL2, MRGPRF, GJB2, DNASE1L3, LPAR1, EFHD1, SOX7, IFI27L2, RPL39L, HS3ST3A1, PCDH10, DAB1, PRELP, ANKRD35, SREBF1, FABP3, RAB3D, GCK, ARHGAP32, NTRK2, CACNA1D, ANKRD33B, PDE4A, S100A4, ANKRD53, SEC23B, LAYN, ENTREP2, LDB2, AXL, SAMD13, DMC1, SLC2A14, PRRT4, CCDC158, PALM3, ATOH8, KRT16, CPA6, CAV1, TMEM176A, LRRC43, MAP1A, TCEAL7, ABO, ZNF469, ADAMTS10, PTCH2, GDPD4, CMTM4, SPART, EFEMP2, SCN4B, CCND2, CASKIN1, GRIN2A, NKX2-3, ATP8A1, COLEC11, FGF14, EHHADH, TPPP3, ERGIC1, MYO15A, HID1, MX1, SMTNL2, FOSL1, CERK, GEM, CYP2S1, ATP6V0E2, VSTM4, PRTFDC1, NELL2, PPP2R2B, EEF2, TRIP6, GBP6, VCL, COL28A1, CHST3, TULP1, TRIB1, NPAS4, CH25H, SERINC5, HAO1, PFKFB3, HOXD13, AHNAK2, SLC24A3, DKK1, ST6GALNAC2, MTOR, HAPLN2, FASN, ITGA7, POU2AF3, SYDE1, DRC11, CSF1, EFHC2, LYNX1, CCDC80, ASPA, TENM3, CASQ2, METTL24, SPSB1, LGI4, EPB41L2, DAPL1, CNTFR, EYA4, P2RX6, FLRT1, ANK2, GNAZ, CLIP4, CORO1C, UNC5A, COL4A6, PDIA5, DUSP4, ARHGAP24, SLC34A2, ERN2, MORC1, TMEM213, CCDC78, PDE2A, PNMA8A, UPP1, GATA6, CD200, NKAIN1, WWTR1, RNF175, PRSS21, NCAPD3, SLC25A10, TSPAN13, GABRP, C1orf53, COL17A1, VWCE, IER5, CPNE5, RIPOR3, NLRP3, ANGPTL4, ZNF30, ARHGAP40, CRABP2, GJA3, FAT4, CPNE6, ZFP36L1, STAC, NCS1, RASGRP4, ENO2, BPIFB2, UPK1A, PAK3, EBF2, ACAD8, SHROOM4, ZBTB42, RARG, PRDM8, TRIM68, ZNF516, ADAMTS5, FMN1, JAKMIP2, SNAP25, GMDS, L1CAM, CXCR2, ADARB2, SSC5D, CTTNBP2, KCNQ5, TGM1, GSTM5, CELSR3, HSPB1, HSD11B1, QSOX1, CHGB, FUT3, SLC43A1, CPNE7, RSPO2, CHRDL2, SLC25A2, CYP4F22, C7, RHOJ, ADCY1, SLC46A2, USP44, HAS1, CDK15, CRIP3, TRIP13, TGFB2, CHRDL1, PRKCA, BCL2, COPZ2, ITGA8, TRPC3, NEDD4L, KNSTRN, NLRP13, WDR49, MAP3K9, EHD2, PDLIM1, UAP1, IRAG1, PTPRH, PTCHD1, GCNT3, GYPC, PAX1, HOXD11, TMEM108, GRHL3, HLF, SCGB3A1, CYBA, GCNT1, NID1, ROPN1B, ARL4D, STK33, PCTP, IL33R, NAV3, DGKG, PCDH7, FOLH1, HPD, SYNE4, EPB41L4B, IGFBP3, MAL, TRHDE, ZNF728, LAMB3, RARA, TRNP1, COL9A2, NLGN1, FEV, HFM1, OR51E2, KRT13, NGFR, KRT7, FBLN1, SPON1, ATCAY, TMEM132C, ESRP1, TMEM196, HR, CFAP300, PAPPA, TSPAN18, NTRK1, TRPM3, BIRC5, ROS1, PCP4, PDE5A, SLC4A10, CDH8, NFATC4, DUSP5, CDH13, EGF, CHRM2, TM7SF2, WFDC5, PLK3, KIAA1614, HSPB6, ACSL4, GTSE1, TBX1, APOBEC3D, EMILIN3, TMEM51, CNRIP1, SYNPO2, PRNP, PEX10, CCDC89, KIAA1549L, FCGBP, ITGB6, AMN, GGACT, ITGA9, TMEM37, PLAG1, DUS1L, DSC3, TRIB3, PPP1R14C, GLYATL1, TCF7L1
